Paper: PMC4436662
Source: Rummagene, which extracts columns of genes from supplementary tables. Genes are given as human symbols even where the study used another organism, and not in the table's order.

Column: supp_046482.114_Pantano_SuppTable6.xlsx-Table_S6-Unnamed_1
Caption: Supplemental Material
Genes (31): AGAP1, AGAP4, AGAP5, AGAP6, AGAP9, GOLGA2, GOLGA6A, GOLGA6B, GOLGA6C, GOLGA6D, GOLGA6L10, GOLGA6L4, GOLGA6L9, GOLGA8A, GOLGA8B, GOLGA8F, GOLGA8G, GOLGA8H, GOLGA8J, GOLGA8K, GOLGA8M, GOLGA8N, GOLGA8O, GOLGA8Q, GOLGA8R, GOLGA8S, GOLGA8T, IMPDH1, LRRC37A2, MTPAP, TMX2
